Source: Rummagene, which extracts columns of genes from supplementary tables. Genes are given as human symbols even where the study used another organism, and not in the table's order.

Genes (858): ABCC1, ABCC3, ABCC4, ABCG2, ABHD17C, ABHD2, ABL2, ACAT1, ACAT2, ACOX1, ACP2, ACSS2, ACTB, ACTN4, ACTR2, ADAR, ADCY3, ADGRB2, ADK, ADO, ADPRHL1, ADSS2, AFF4, AGFG1, AHCTF1, AHNAK, AHNAK2, AHR, AIDA, AKAP13, AKIP1, AKT1S1, ALDH1L2, ALG8, ALPG, ALPI, ALYREF, AMOTL1, AMOTL2, ANAPC1, ANGPTL4, ANKRD10, ANKRD17, ANKRD33B, ANLN, ANP32B, AP1G1, AP1M2, AP1S2, AP3D1, AP4E1, APC, ARFGEF2, ARHGAP1, ARHGAP29, ARID1A, ARL3, ARL5B, ASCC3, ASF1B, ASH1L, ASS1, ASXL2, ATF1, ATF3, ATF4, ATP1B1, ATP2B4, ATP5F1E, ATP5IF1, ATP5MC2, ATP5PF, ATP6V0B, ATP9A, ATR, AVPI1, AXL, B2M, BAZ2A, BBX, BDP1, BIRC5, BIRC6, BKGD, BLTP1, BLTP2, BLTP3A, BLTP3B, BMP2, BOK, BRD9, BRWD1, BTF3, C1QTNF6, C1orf174, C2CD5, CACUL1, CARHSP1, CASP4, CASP9, CBL, CBX5, CCDC85B, CCN1, CCN5, CCNB1IP1, CCNB2, CCND1, CCNI, CD109, CD47, CD63, CD83, CD9, CDC42BPB, CDCA4, CDK12, CDK2, CDK6, CDKL5, CDKN1A, CDKN2A, CDKN2AIP, CDKN2B, CDKN2C, CDT1, CDYL2, CEBPB, CEP170B, CEP250, CEP295, CEP350, CHCHD3, CHD8, CHKA, CHLSN, CHML, CHTOP, CIAO2A, CISD1, CKS2, CLASP1, CLTC, CNOT8, COG4, COL12A1, COL5A1, COMMD6, COMT, COX4I1, COX5A, COX5B, COX6C, COX7A2, COX7B, COXFA4, CPEB4, CPLANE1, CPSF6, CREB1, CRYBG2, CSNK1G2, CSPG4, CST3, CSTB, CTDSPL, CTH, CTR9, CTTNBP2NL, CUL5, CUX1, CWC27, CXCL8, CXorf38, CYB5B, CYBRD1, DAB2IP, DAZAP1, DBI, DBNL, DDX18, DDX21, DDX60L, DEPDC1, DEPDC1B, DHCR7, DIP2B, DKK1, DLG5, DNAJB6, DNAJC13, DNAJC7, DNAJC9, DPY30, DPYSL2, DRAM1, DSCC1, DSP, DST, DSTYK, DTL, DUSP1, DUSP4, DUT, DYNC1H1, DYNC2I2, DYNLL2, E2F1, EBP, EBPL, ECI1, EEA1, EEF1A1, EEF1B2, EFNA1, EHD1, EHD4, EIF1, EIF3C, EIF4B, EIF4EBP1, EIF4G1, ELF1, ELOVL5, EMC1, EMP1, EMP3, ENAH, ENSA, EP300, EP400, EPHA2, EPPK1, EPS8L2, ERBB2, ERCC6, EREG, ERLIN2, ERMP1, ERP29, ESRP2, EXO1, F3, FADS1, FAM120B, FAM120C, FAR1, FAT1, FAU, FBL, FBLIM1, FBN1, FBN2, FBXL18, FBXO41, FDFT1, FDPS, FDXR, FEN1, FGF2, FLII, FLNA, FLNB, FN1, FNTA, FOLR1, FOSL1, FRAT2, FSTL1, FTH1, FUS, FYCO1, GADD45GIP1, GBE1, GBF1, GCN1, GDF15, GFM2, GINS2, GLO1, GMNN, GMPS, GNB5, GPAM, GPC1, GPRC5A, GPX4, GREB1L, GSTM1, GTF2H3, H2AC6, HCFC1, HDGF, HEATR1, HECTD4, HELZ, HELZ2, HERC1, HERC2, HERPUD1, HES4, HEXB, HEXIM1, HGSNAT, HMGB2, HMGCS1, HMGN2, HMMR, HNRNPA2B1, HNRNPD, HNRNPF, HPSE, HSD17B7, HSP90AA1, HSP90AB1, HSPD1, HSPG2, HTT, HUWE1, IBTK, ICE2, ID1, ID3, IDH1, IDI1, IFNGR2, IFT122, IGF1R, IGF2R, IGSF8, IMPACT, INPP4A, INPPL1, INSIG1, INTS1, IPO8, IRF2BP2, ITGA3, ITGA5, ITGB1BP1, ITGB4, ITGB8, ITPR3, IVD, JMJD1C, JUNB, JUND, KAT8, KDELR2, KDELR3, KDM5B, KDM5C, KIAA1671, KIF18B, KIF26A, KIF3B, KIF5B, KLHDC10, KMT2A, KMT2C, KMT2D, KMT5A, KRT8, KRT80, KYNU, LAMA5, LAMB2, LAMC1, LARP4, LARS2, LASP1, LBR, LEPROT, LIFR, LIMA1, LIMK1, LIPA, LMBRD2, LMNB1, LMTK2, LPIN1, LRFN4, LRP1, LRRC14, LRRFIP1, LSS, LTA4H, LYRM4, MACF1, MAGOH, MALSU1, MAMLD1, MAN1A2, MANF, MAP3K9, MAPK1IP1L, MAPK9, MARCHF8, MAVS, MBNL3, MBTPS2, MCM3, MCM3AP, MCM4, MCM7, MCMBP, MCRIP2, MDM2, MDN1, MECR, MED12, MED13, METRN, MEX3D, MFF, MFN2, MFSD12, MGA, MGST3, MIB1, MICAL2, MICAL3, MIS12, MITD1, MKI67, MKRN2, MLKL, MON2, MORF4L1, MPG, MPST, MRPL33, MSL1, MSMO1, MTCH1, MTCL2, MTOR, MTRR, MVD, MVK, MVP, MYBL2, MYC, MYCBP2, MYH9, MYO10, MYO18A, MYOF, MYPN, NACC1, NAP1L1, NAT10, NCOA3, NCOR1, NCOR2, NDRG1, NDUFA1, NDUFB11, NDUFS3, NDUFS5, NEDD4, NEMP1, NENF, NF1, NFAT5, NFKB2, NFKBIA, NHP2, NIBAN2, NIPAL3, NIPBL, NMD3, NOC2L, NOG, NOL6, NOP53, NOTCH1, NOTCH2, NRARP, NSD1, NT5DC2, NUCKS1, NUDT5, NUP214, OBSL1, OGDH, OGFR, OGFRL1, OLA1, OLFM1, OLFML2A, OPTN, OSBPL8, OST4, OXCT1, PALM, PALS1, PARP2, PAWR, PCBP1, PCBP2, PCNA, PCNX3, PCOLCE, PCSK9, PDCD11, PDE1A, PDK4, PDPR, PFAS, PFKFB2, PGAM1, PHF10, PHF3, PHKA2, PHLPP1, PHPT1, PIK3C2A, PIK3C2B, PIK3CA, PIM1, PITHD1, PITRM1, PKP3, PLA2G4A, PLEC, PLK2, PLLP, PLP2, PLPP2, PLXNA2, PLXND1, PNRC1, POLD3, POLR1A, POLR1B, POLR2A, POLR3B, POP7, POU2F1, PPFIBP1, PPIA, PPIB, PPL, PPP1CC, PPP1R14B, PQBP1, PREX1, PRKDC, PRPF3, PRPF6, PRPF8, PRR5L, PRRC2C, PRXL2B, PSAT1, PSIP1, PSMD12, PSMD2, PSME4, PSMG2, PSPH, PTAR1, PTMA, PTMS, PTP4A2, PTPN11, PTPN14, PTPRF, PUS7L, PXN, QPRT, QSER1, RAB32, RAB5IF, RACGAP1, RAD51C, RALGAPB, RALGPS2, RALY, RANBP2, RBBP4, RBBP7, RBCK1, RBM3, RCN1, RDH11, RDX, RHOBTB3, RHOT1, RIF1, RLIM, RNF187, RNF213, RNF216, RNF220, ROCK2, RPL11, RPL13, RPL13A, RPL14, RPL21, RPL22, RPL23, RPL23A, RPL24, RPL27, RPL30, RPL32, RPL34, RPL35, RPL35A, RPL36AL, RPL37, RPL37A, RPL38, RPL39, RPL4, RPL41, RPL5, RPL7A, RPL9, RPLP0, RPLP1, RPLP2, RPN1, RPP25, RPS11, RPS13, RPS14, RPS16, RPS20, RPS21, RPS24, RPS25, RPS27, RPS27A, RPS28, RPS29, RPS3, RPS3A, RPS4X, RPS5, RPS8, RREB1, RRM2, RRM2B, RRP7A, RSF1, RTN4RL2, RUSC1, S100A10, S100A4, S100A6, S100P, SAMD1, SAMD11, SAMD9, SAP18, SARAF, SCAF11, SCD, SCOC, SDCBP, SDF2L1, SEC11A, SEC16A, SEC24C, SECISBP2L, SELENOM, SELENOW, SEMA3B, SEPHS1, SERPINE1, SERPINH1, SET, SETD7, SFN, SH3BP4, SHC1, SIAH2, SIN3B, SIX2, SLC12A4, SLC16A7, SLC1A4, SLC20A1, SLC23A2, SLC25A1, SLC25A40, SLC27A2, SLC30A1, SLC38A10, SLC39A10, SLC39A8, SLC3A2, SLC7A11, SLPI, SMC2, SNRNP200, SNRNP40, SNRPG, SNU13, SNX3, SOAT1, SPCS2, SPEN, SPG11, SPOCK1, SPRTN, SPTAN1, SPTSSA, SREBF1, SRGN, SRRM1, SRRM2, SRSF3, SRSF9, SSBP4, SSR1, SSR2, ST3GAL1, ST3GAL4, ST7, STAT1, STK10, STMN1, STRA6, STT3B, STX10, STX7, SUCLG1, SUMO2, SYNE2, SYNJ2, SZT2, TACO1, TAF1, TANC2, TAOK1, TARBP1, TARS2, TASOR, TASOR2, TBX1, TCEA2, TCEA3, TCP11L1, TDRD9, TENT5A, TFAP2A, TFAP4, TGM2, TIMP1, TLCD3A, TLE5, TLN1, TM4SF1, TMC6, TMED2, TMEM106C, TMEM109, TMEM243, TMEM50A, TMEM97, TMF1, TMPO, TMSB10, TMTC3, TNFAIP3, TNFRSF21, TNIP1, TNRC6A, TNRC6B, TOMM7, TP53BP1, TPRN, TPT1, TRIO, TRIP12, TRRAP, TSC2, TSC22D4, TSEN34, TSFM, TTC13, TUBB4B, TUFT1, TULP3, TUT7, TXNRD1, U2SURP, UBA2, UBAC2, UBALD2, UBB, UBC, UBE2A, UBE2B, UBE2I, UBR1, UBR4, UBXN7, UCP2, UFC1, UHMK1, UNC13D, UNG, UQCRH, USO1, USP34, USP5, USP9X, UTP23, UXT, VAPA, VGLL3, VIM, VPS13A, VPS13B, VPS13D, VPS26B, VPS39, VSIG10, VSIR, WASHC4, WDFY1, WDR76, WNT5A, WWP2, XBP1, XIAP, XPO6, YEATS4, YWHAH, ZBTB1, ZBTB38, ZC3H4, ZFHX3, ZFP36L1, ZHX3, ZKSCAN1, ZMIZ1, ZMYM3, ZMYM4, ZMYND8, ZNF106, ZNF217, ZNF41, ZNF436, ZNF445, ZNF469, ZNF609, ZNF629, ZNF644, ZNF770, ZWINT, ZYG11B
Column: 41467_2021_26694_MOESM5_ESM.xlsx-NR-SP_altered-Gene_stable_ID
Caption: with SP group (AuSP-PEG-Ab). The results were shown in Fig. 5 and Supplementary Dataset 1-**2**  Supplementary Dataset 2

Genes (861): ABCC1, ABCC3, ABCC4, ABCG2, ABHD17C, ABHD2, ABL2, ACAT1, ACAT2, ACOX1, ACP2, ACSS2, ACTB, ACTN4, ACTR2, ADAR, ADCY3, ADGRB2, ADK, ADO, ADPRHL1, ADSS2, AFF4, AGFG1, AHCTF1, AHNAK, AHNAK2, AHR, AIDA, AKAP13, AKIP1, AKT1S1, ALDH1L2, ALG8, ALPG, ALPI, ALYREF, AMOTL1, AMOTL2, ANAPC1, ANGPTL4, ANKRD10, ANKRD17, ANKRD33B, ANLN, ANP32B, AP1G1, AP1M2, AP1S2, AP3D1, AP4E1, APC, ARFGEF2, ARHGAP1, ARHGAP29, ARID1A, ARL3, ARL5B, ASCC3, ASF1B, ASH1L, ASS1, ASXL2, ATF1, ATF3, ATF4, ATP1B1, ATP2B4, ATP5F1E, ATP5IF1, ATP5MC2, ATP5PF, ATP6V0B, ATP9A, ATR, AVPI1, AXL, B2M, BAZ2A, BBX, BDP1, BIRC5, BIRC6, BKGD, BLTP1, BLTP2, BLTP3A, BLTP3B, BMP2, BOK, BRD9, BRWD1, BTF3, C1QTNF6, C1orf174, C2CD5, CACUL1, CARHSP1, CASP4, CASP9, CBL, CBX5, CCDC85B, CCN1, CCN5, CCNB1IP1, CCNB2, CCND1, CCNI, CD109, CD47, CD63, CD83, CD9, CDC42BPB, CDCA4, CDK12, CDK2, CDK6, CDKL5, CDKN1A, CDKN2A, CDKN2AIP, CDKN2B, CDKN2C, CDT1, CDYL2, CEBPB, CEP170B, CEP250, CEP295, CEP350, CHCHD3, CHD8, CHKA, CHLSN, CHML, CHTOP, CIAO2A, CISD1, CKS2, CLASP1, CLTC, CNOT8, COG4, COL12A1, COL5A1, COMMD6, COMT, COX4I1, COX5A, COX5B, COX6C, COX7A2, COX7B, COXFA4, CPEB4, CPLANE1, CPSF6, CREB1, CRYBG2, CSNK1G2, CSPG4, CST3, CSTB, CTDSPL, CTH, CTR9, CTTNBP2NL, CUL5, CUX1, CWC27, CXCL8, CXorf38, CYB5B, CYBRD1, DAB2IP, DAZAP1, DBI, DBNL, DDX18, DDX21, DDX60L, DEPDC1, DEPDC1B, DHCR7, DIP2B, DKK1, DLG5, DNAJB6, DNAJC13, DNAJC7, DNAJC9, DPY30, DPYSL2, DRAM1, DSCC1, DSP, DST, DSTYK, DTL, DUSP1, DUSP4, DUT, DYNC1H1, DYNC2I2, DYNLL2, E2F1, EBP, EBPL, ECI1, EEA1, EEF1A1, EEF1B2, EFNA1, EHD1, EHD4, EIF1, EIF3C, EIF4B, EIF4EBP1, EIF4G1, ELF1, ELOVL5, EMC1, EMP1, EMP3, ENAH, ENSA, EP300, EP400, EPHA2, EPPK1, EPS8L2, ERBB2, ERCC6, EREG, ERLIN2, ERMP1, ERP29, ESRP2, EXO1, F3, FADS1, FAM120B, FAM120C, FAR1, FAT1, FAU, FBL, FBLIM1, FBN1, FBN2, FBXL18, FBXO41, FDFT1, FDPS, FDXR, FEN1, FGF2, FLII, FLNA, FLNB, FN1, FNTA, FOLR1, FOSL1, FRAT2, FSTL1, FTH1, FUS, FYCO1, GADD45GIP1, GBE1, GBF1, GCN1, GDF15, GFM2, GINS2, GLO1, GMNN, GMPS, GNB5, GPAM, GPC1, GPRC5A, GPX4, GREB1L, GSTM1, GTF2H3, H2AC6, HCFC1, HDGF, HEATR1, HECTD4, HELZ, HELZ2, HERC1, HERC2, HERPUD1, HES4, HEXB, HEXIM1, HGSNAT, HMGB2, HMGCS1, HMGN2, HMMR, HNRNPA2B1, HNRNPD, HNRNPF, HPSE, HSD17B7, HSP90AA1, HSP90AB1, HSPD1, HSPG2, HTT, HUWE1, IBTK, ICE2, ID1, ID3, IDH1, IDI1, IFNGR2, IFT122, IGF1R, IGF2R, IGSF8, IMPACT, INPP4A, INPPL1, INSIG1, INTS1, IPO8, IRF2BP2, ITGA3, ITGA5, ITGB1BP1, ITGB4, ITGB8, ITPR3, IVD, JMJD1C, JUNB, JUND, KAT8, KDELR2, KDELR3, KDM5B, KDM5C, KIAA1671, KIF18B, KIF26A, KIF3B, KIF5B, KLHDC10, KMT2A, KMT2C, KMT2D, KMT5A, KRT8, KRT80, KYNU, LAMA5, LAMB2, LAMC1, LARP4, LARS2, LASP1, LBR, LEPROT, LIFR, LIMA1, LIMK1, LIPA, LMBRD2, LMNB1, LMTK2, LPIN1, LRFN4, LRP1, LRRC14, LRRFIP1, LSS, LTA4H, LYRM4, MACF1, MAGOH, MALSU1, MAMLD1, MAN1A2, MANF, MAP3K9, MAPK1IP1L, MAPK9, MARCHF8, MAVS, MBNL3, MBTPS2, MCM3, MCM3AP, MCM4, MCM7, MCMBP, MCRIP2, MDM2, MDN1, MECR, MED12, MED13, METRN, MEX3D, MFF, MFN2, MFSD12, MGA, MGST3, MIB1, MICAL2, MICAL3, MIS12, MITD1, MKI67, MKRN2, MLKL, MON2, MORF4L1, MPG, MPST, MRPL33, MSL1, MSMO1, MTCH1, MTCL2, MTOR, MTRR, MVD, MVK, MVP, MYBL2, MYC, MYCBP2, MYH9, MYO10, MYO18A, MYOF, MYPN, NACC1, NAP1L1, NAT10, NBL1, NCOA3, NCOR1, NCOR2, NDRG1, NDUFA1, NDUFB11, NDUFS3, NDUFS5, NEDD4, NEMP1, NENF, NF1, NFAT5, NFKB2, NFKBIA, NHP2, NIBAN2, NIPAL3, NIPBL, NMD3, NOC2L, NOG, NOL6, NOP53, NOTCH1, NOTCH2, NRARP, NSD1, NT5DC2, NUCKS1, NUDT5, NUP214, OBSL1, OGDH, OGFR, OGFRL1, OLA1, OLFM1, OLFML2A, OPTN, OSBPL8, OST4, OXCT1, PALM, PALS1, PARP2, PAWR, PCBP1, PCBP2, PCNA, PCNX3, PCOLCE, PCSK9, PDCD11, PDE1A, PDK4, PDPR, PFAS, PFKFB2, PGAM1, PHF10, PHF3, PHKA2, PHLPP1, PHPT1, PIK3C2A, PIK3C2B, PIK3CA, PIM1, PITHD1, PITRM1, PKP3, PLA2G4A, PLEC, PLK2, PLLP, PLP2, PLPP2, PLXNA2, PLXND1, PNRC1, POLD3, POLR1A, POLR1B, POLR2A, POLR3B, POP7, POU2F1, PPFIBP1, PPIA, PPIB, PPL, PPP1CC, PPP1R14B, PQBP1, PREX1, PRKDC, PRPF3, PRPF6, PRPF8, PRR5L, PRRC2B, PRRC2C, PRXL2B, PSAT1, PSIP1, PSMD12, PSMD2, PSME4, PSMG2, PSPH, PTAR1, PTMA, PTMS, PTP4A2, PTPN11, PTPN14, PTPRF, PUS7L, PXN, QPRT, QSER1, RAB32, RAB5IF, RACGAP1, RAD51C, RALGAPB, RALGPS2, RALY, RANBP2, RBBP4, RBBP7, RBCK1, RBM3, RCN1, RDH11, RDX, RHOBTB3, RHOT1, RIF1, RLIM, RNF187, RNF213, RNF216, RNF220, ROCK2, RPL11, RPL13, RPL13A, RPL14, RPL21, RPL22, RPL23, RPL23A, RPL24, RPL27, RPL30, RPL32, RPL34, RPL35, RPL35A, RPL36AL, RPL37, RPL37A, RPL38, RPL39, RPL4, RPL41, RPL5, RPL7A, RPL9, RPLP0, RPLP1, RPLP2, RPN1, RPP25, RPS11, RPS13, RPS14, RPS16, RPS20, RPS21, RPS24, RPS25, RPS27, RPS27A, RPS28, RPS29, RPS3, RPS3A, RPS4X, RPS5, RPS8, RREB1, RRM2, RRM2B, RRP7A, RSF1, RTN4RL2, RUSC1, S100A10, S100A4, S100A6, S100P, SAMD1, SAMD11, SAMD9, SAP18, SARAF, SCAF11, SCD, SCOC, SDCBP, SDF2L1, SEC11A, SEC16A, SEC24C, SECISBP2L, SELENOM, SELENOW, SEMA3B, SEPHS1, SERPINE1, SERPINH1, SET, SETD7, SFN, SH3BP4, SHC1, SIAH2, SIN3B, SIX2, SLC12A4, SLC16A7, SLC1A4, SLC20A1, SLC23A2, SLC25A1, SLC25A40, SLC27A2, SLC30A1, SLC38A10, SLC39A10, SLC39A8, SLC3A2, SLC7A11, SLPI, SMC2, SNRNP200, SNRNP40, SNRPG, SNU13, SNX3, SOAT1, SOD2, SPCS2, SPEN, SPG11, SPOCK1, SPRTN, SPTAN1, SPTSSA, SREBF1, SRGN, SRRM1, SRRM2, SRSF3, SRSF9, SSBP4, SSR1, SSR2, ST3GAL1, ST3GAL4, ST7, STAT1, STK10, STMN1, STRA6, STT3B, STX10, STX7, SUCLG1, SUMO2, SYNE2, SYNJ2, SZT2, TACO1, TAF1, TANC2, TAOK1, TARBP1, TARS2, TASOR, TASOR2, TBX1, TCEA2, TCEA3, TCP11L1, TDRD9, TENT5A, TFAP2A, TFAP4, TGM2, TIMP1, TLCD3A, TLE5, TLN1, TM4SF1, TMC6, TMED2, TMEM106C, TMEM109, TMEM243, TMEM50A, TMEM97, TMF1, TMPO, TMSB10, TMTC3, TNFAIP3, TNFRSF21, TNIP1, TNRC6A, TNRC6B, TOMM7, TP53BP1, TPRN, TPT1, TRIO, TRIP12, TRRAP, TSC2, TSC22D4, TSEN34, TSFM, TTC13, TUBB4B, TUFT1, TULP3, TUT7, TXNRD1, U2SURP, UBA2, UBAC2, UBALD2, UBB, UBC, UBE2A, UBE2B, UBE2I, UBR1, UBR4, UBXN7, UCP2, UFC1, UHMK1, UNC13D, UNG, UQCRH, USO1, USP34, USP5, USP9X, UTP23, UXT, VAPA, VGLL3, VIM, VPS13A, VPS13B, VPS13D, VPS26B, VPS39, VSIG10, VSIR, WASHC4, WDFY1, WDR76, WNT5A, WWP2, XBP1, XIAP, XPO6, YEATS4, YWHAH, ZBTB1, ZBTB38, ZC3H4, ZFHX3, ZFP36L1, ZHX3, ZKSCAN1, ZMIZ1, ZMYM3, ZMYM4, ZMYND8, ZNF106, ZNF217, ZNF41, ZNF436, ZNF445, ZNF469, ZNF609, ZNF629, ZNF644, ZNF770, ZWINT, ZYG11B
Column: 41467_2021_26694_MOESM5_ESM.xlsx-NR-SP_altered-Gene_name
Caption: with SP group (AuSP-PEG-Ab). The results were shown in Fig. 5 and Supplementary Dataset 1-**2**  Supplementary Dataset 2

Paper: PMC8569206 (part 2 of 2)
